Paper: PMC8583993
Gene lists read by software from the paper's tables and supplementary files (Rummagene). Names were converted to human gene symbols, whatever the organism studied; row order is not kept.

Column: ijms-22-11416.nxml--Target
Caption: addition, wherever possible, we describe signaling pathways involved in miRNAs-mediated responses in the kidney (**Table 1**)  miRNAs involved in obesity-associated nephropathySHIP1/INPP5Dn/iNRFLMP7/NF-kBmTORATMBDNFSIRT1CHAC1CREB1RB1CC1MAP1LC3BATG-12
Genes (8): ATM BDNF CHAC1 CREB1 MAP1LC3B NKRF RB1CC1 SIRT1
